Paper: PMC8589690
Source: Rummagene, which extracts columns of genes from supplementary tables. Genes are given as human symbols even where the study used another organism, and not in the table's order.

Column: mmc2.xlsx-Renal_Glomerular_Disease_SuperP-Entity_Name; mmc2.xlsx-Renal_Glomerular_Disease_SuperP-Gene_Symbol; mmc2.xlsx-Renal_Glomerular_Disease_SuperP-EnsemblId_GRch37; mmc2.xlsx-Renal_Glomerular_Disease_SuperP-EnsemblId_GRch38; mmc2.xlsx-Renal_Glomerular_Disease_SuperP-HGNC
Caption: Supplementary File (PDF) 2
Genes (56): WDR73, PDSS2, ALMS1, SCARB2, DLC1, NPHS1, OSGEP, FN1, TRPC6, NUP85, FAT1, CD151, PAX2, LMX1B, PODXL, LAGE3, MYH9, CRB2, AMN, COL4A3, SGPL1, NUP107, TPRKB, MYO1E, GLA, COQ2, CLCN5, INF2, COQ8B, PLCE1, OCRL, KANK2, EMP2, LCAT, COQ6, ARHGDIA, ACTN4, APOE, COL4A5, NPHS2, TNS2, PTPRO, NUP133, COL4A4, CUBN, DGKE, MAGI2, COL4A1, ITGA3, LAMB2, ITSN1, SMARCAL1, WT1, TP53RK, NUP93, TBC1D8B

Column: mmc2.xlsx-Proteinuria_Panel-Entity_Name; mmc2.xlsx-Proteinuria_Panel-Gene_Symbol; mmc2.xlsx-Proteinuria_Panel-EnsemblId_GRch37; mmc2.xlsx-Proteinuria_Panel-EnsemblId_GRch38; mmc2.xlsx-Proteinuria_Panel-HGNC
Caption: Supplementary File (PDF) 2
Genes (55): NUP133, ITSN1, LAGE3, NUP85, COQ2, WT1, CLCN5, COL4A3, PDSS2, DLC1, PTPRO, ARHGDIA, NPHS2, EMP2, INF2, FAT1, GLA, COQ8B, MYO1E, TBC1D8B, TRPC6, DGKE, PLCE1, LMX1B, CD151, TP53RK, SCARB2, KANK2, NUP107, FN1, TNS2, ALMS1, LCAT, CRB2, SGPL1, CUBN, COL4A4, LAMB2, COL4A5, AMN, PODXL, TPRKB, ACTN4, SMARCAL1, WDR73, COQ6, PAX2, ITGA3, APOE, NUP93, OCRL, MAGI2, OSGEP, NPHS1, MYH9
